Paper: PMC3367131
Source: Rummagene, which extracts columns of genes from supplementary tables. Genes are given as human symbols even where the study used another organism, and not in the table's order.

Column: v1.xml-Table_3-Gene
Genes (7): CSMD1, GPR158, GREM2, MKX, RUNX1, SPIRE1, ZHX2
